Paper: PMC12475510
Gene lists read by software from the paper's tables and supplementary files (Rummagene). Names were converted to human gene symbols, whatever the organism studied; row order is not kept.

Column: jir-18-13213.nxml-Table_1-Gene_name
Genes (7): CCL20, CCR2, CCR4, CCR6, CXCL17, XCL2, XCR1
